Paper: PMC4603971
Gene lists read by software from the paper's tables and supplementary files (Rummagene). Names were converted to human gene symbols, whatever the organism studied; row order is not kept.

Column: 12885_2015_Article_1707.nxml--Unnamed_0
Caption: collected during galactophore operations that were performed on patients with breast cancer (n = **1**)  Prime sequences for real time PCR (5'- > 3')CA1GAPDHARGSTP1PTGS2SNAI2XBP1
Genes (7): AR, CA1, GAPDH, GSTP1, PTGS2, SNAI2, XBP1

Column: 12885_2015_1707_MOESM1_ESM.docx-0-8
Genes (7): BAD, CDKN1A, FOXA1, KRT18, MUC1, RASSF1, TP53
